Paper: PMC7377854
Source: Rummagene, which extracts columns of genes from supplementary tables. Genes are given as human symbols even where the study used another organism, and not in the table's order.

Column: aging-12-103619-s001..txt--geneSymbol
Genes (216): ACSL1, DOCK2, ARSI, B9D1, GCDH, SIGLEC1, OAS3, ZFAND6, CREM, DNAJC2, SH3BP2, EGFR, MYH14, IFI27, RNF183, PLIN3, KREMEN1, IFI30, ZNF366, MDM4, PROZ, PARD6B, PRPF39, NPHP3, GSTA5, ARID1B, FAM120AOS, PTPRJ, ITIH5, RAB36, IL33R, UNC79, RPL18, PBLD, EVA1C, CPN2, ITGB2, EEIG1, FRK, ABCC3, GAREM2, MAPT, TSPAN12, DNAJC10, CMTM3, KCNH6, FCGR2A, UGT2B11, RAB11A, NEURL1, SLC38A3, PRODH, RPL9, MAF, PTBP3, ARID4A, SEZ6L2, RREB1, INPPL1, ARPC3, SLC30A9, FLRT3, SASH1, TSKU, CASTOR1, STARD13, TCEAL9, ADGRG2, RSKR, AMN, SNRPD3, PRMT2, RNF146, ANGPTL4, CDK20, SYPL1, VTN, RNF10, DDX6, PLAT, STK17A, RPL36, LEO1, TMC4, LGALS2, STUB1, METTL24, MIER1, CEP295, XAF1, SLIT3, RBP5, SPN, RPS4X, RPS14, DPM2, ADA, PUM3, SLC25A25, CERS2, GPT2, SFXN2, NFASC, RPS13, GRHPR, CYFIP2, TMEM53, HBB, TM7SF2, TRIM4, PALM2AKAP2, MUC3A, SHC3, CPNE6, NPTN, MX1, HPD, ABAT, IVNS1ABP, TMEM106B, SLC22A5, SMAD3, SLC13A2, PMP22, TBC1D10A, MTNR1A, SCAP, ZBED5, MTHFD1, SLCO2B1, HAT1, SKIL, LTBR, BZW1, SLAMF8, LRRC4, HES4, BTF3, CCDC152, PI4KA, DNAJB4, C12orf57, TXNDC16, ACOT2, IFITM1, HLA-DRA, PELO, NOTCH4, ARL2, ZNF540, SLC15A2, C1QB, UQCRQ, CDC26, SLC66A2, TRAF3IP3, UACA, RCAN1, SLCO2A1, PANK1, ENPP7, MED22, SEMA3C, KANSL1L, NFYB, SMC2, SLC25A34, KANSL1, ETNK2, MAPK1, POGLUT1, LGI3, NREP, C1QA, TBL1XR1, SYP, NR5A1, TMEM88, NFE2L1, IFI6, SLC19A3, POR, MGP, NUP160, MUC20, G2E3, PRNP, SDC1, MXI1, CAMKK2, OAF, COTL1, TOGARAM1, ASRGL1, HNRNPA3, SFPQ, GADD45A, CPAMD8, DLX2, PCDHB3, DCXR, PAWR, SEC14L1, CA4, RPL11, CKS1B, ENPEP, UBE2E1, SUN2, SGK2, CDK19, KCNK5, CEBPA, NPR3, TRIM65, DNAJA1
